Paper: PMC9468065 (part 1 of 3)
Source: Rummagene, which extracts columns of genes from supplementary tables. Genes are given as human symbols even where the study used another organism, and not in the table's order.

Column: 702_2022_2530_MOESM2_ESM.xlsx-results_quantitative_comparison-Gene_names
Caption: Supplementary file2 (XLSX 1200 KB)
Genes (1035): A2M, AAK1, AARS1, ABAT, ABHD10, ABHD12, ABI1, ACAA1, ACAA2, ACAD9, ACADM, ACADVL, ACAT1, ACAT2, ACLY, ACO1, ACO2, ACOT7, ACOT9, ACP1, ACSL4, ACSL6, ACTN1, ACTN4, ACTR10, ACTR1A, ACTR1B, ACTR2, ACTR3, ACYP2, ADAM22, ADD1, ADD2, ADD3, ADH5, ADIRF, AFG3L2, AGK, AGL, AGT, AHCY, AHCYL1, AHNAK, AHSA1, AIFM1, AIP, AK1, AK3, AK4, AKAP12, AKR1A1, AKR1B1, ALCAM, ALDH1A1, ALDH1L1, ALDH2, ALDH4A1, ALDH5A1, ALDH6A1, ALDH7A1, ALDH9A1, ALDOA, ALDOC, AMPD2, AMPH, ANK2, ANK3, ANLN, ANXA5, ANXA6, ANXA7, AP1B1, AP1G1, AP1M1, AP2A1, AP2A2, AP2B1, AP2M1, AP3B2, AP3D1, AP3M2, APEH, APMAP, APOA1, APOD, APOE, AQP4, ARCN1, ARFGEF3, ARHGAP1, ARHGDIA, ARL2, ARL3, ARL8A, ARPC1A, ARPC2, ARPC3, ARPC5L, ARRB1, ASAH1, ASMTL, ASRGL1, ATAD1, ATIC, ATL1, ATOX1, ATP1A1, ATP1A2, ATP1A3, ATP1B1, ATP1B2, ATP2A2, ATP2B1, ATP2B2, ATP2B3, ATP2B4, ATP5F1A, ATP5F1C, ATP5MG, ATP5PD, ATP5PF, ATP5PO, ATP6AP1, ATP6V0A1, ATP6V0D1, ATP6V1A, ATP6V1B2, ATP6V1C1, ATP6V1D, ATP6V1E1, ATP6V1F, ATP6V1H, ATP8A1, ATP9A, ATPAF1, ATXN10, AUH, BASP1, BCAN, BCAS1, BCL2L13, BDH1, BIN1, BLVRA, BLVRB, BSG, C1QBP, C3, C4A, CA1, CA2, CAB39, CACYBP, CADM2, CADM3, CADM4, CADPS, CALB1, CALB2, CAMK2B, CAMK2D, CAMK2G, CAND1, CANX, CAP1, CAP2, CAPG, CAPN1, CAPN2, CAPNS1, CAPZA1, CAPZA2, CAPZB, CARHSP1, CARS1, CASKIN1, CAT, CBR1, CBR4, CCDC6, CCT2, CCT3, CCT4, CCT5, CCT6A, CCT7, CCT8, CD47, CD81, CDC42, CDC50A, CDK5, CFL1, CFL2, CHCHD3, CHCHD6, CHGB, CHL1, CHMP5, CISD2, CKAP4, CKAP5, CKB, CLASP2, CLIC4, CLTA, CLTB, CLTC, CLU, CMPK1, CNDP2, CNP, CNTN1, CNTN2, CNTNAP1, COASY, COL4A2, COMT, COPA, COPB2, COPS2, COPS5, COPS7A, CORO1A, CORO1C, CORO2B, COTL1, COX5A, COX5B, CPE, CPNE5, CPNE6, CPT1A, CRAT, CRK, CRMP1, CRYL1, CRYM, CRYZ, CS, CSDE1, CSRP1, CST3, CTNNA2, CTNNB1, CTTN, CUL3, CYB5B, CYB5R1, CYB5R3, CYC1, CYCS, CYFIP2, CYRIB, DARS1, DBI, DBN1, DCD, DCLK1, DCTN2, DCTN3, DCTN4, DCXR, DDAH1, DDAH2, DDB1, DDC, DDOST, DDX1, DDX17, DDX3X, DDX6, DECR1, DGLUCY, DHRS7, DHX9, DIRAS1, DKK3, DLAT, DLD, DLG4, DMXL2, DNAJA4, DNAJB1, DNAJB4, DNAJC5, DNAJC6, DNM1, DNM1L, DNM2, DNM3, DPP3, DPP6, DPP7, DPYSL2, DPYSL3, DPYSL4, DPYSL5, DST, DSTN, DTNA, DUSP3, DYNC1H1, DYNC1I1, DYNC1I2, DYNC1LI1, DYNC1LI2, DYNLRB1, ECH1, ECHS1, EEA1, EEF1A2, EEF1G, EEF2, EHD1, EHD3, EIF3A, EIF3B, EIF4A2, EIF4G1, EIF4G2, EIF4H, ELMO1, ELOB, ENDOD1, ENO1, ENO2, ENOPH1, ENPP6, EPB41L1, EPB41L2, EPB41L3, EPHX1, EPRS1, ERLIN2, ERMN, ERP29, ERP44, ESD, ETFA, ETFB, ETFDH, EZR, FABP3, FABP5, FAM162A, FARP1, FARSA, FARSB, FASN, FBXO2, FDPS, FGA, FGB, FGG, FH, FHL1, FKBP2, FKBP4, FLNA, FLNB, FLOT1, FLOT2, FSCN1, FSD1L, FTH1, G6PD, GABARAPL2, GAD2, GANAB, GAP43, GATD3, GBE1, GCLC, GDA, GDAP1, GDI1, GDI2, GET3, GFAP, GGCT, GIT1, GJA1, GLIPR2, GLO1, GLOD4, GLS, GLUL, GMPR, GNA13, GNAI2, GNAO1, GNAQ, GNAS, GNAZ, GNB1, GNB2, GNB5, GNG2, GNG7, GNL1, GORASP2, GOT1, GOT2, GPD1, GPD1L, GPD2, GPI, GPM6A, GPR158, GPS1, GPX4, GRB2, GRHPR, GRIPAP1, GSK3A, GSK3B, GSR, GSS, GSTM2, GSTO1, GSTP1, GSTT1, H4C1, HACD3, HACL2, HADH, HADHA, HADHB, HARS1, HDHD2, HEBP2, HEPACAM, HIBADH, HIBCH, HINT2, HK1, HMOX2, HNMT, HNRNPA2B1, HNRNPA3, HNRNPH1, HNRNPK, HNRNPR, HNRNPU, HP1BP3, HPCA, HPRT1, HRAS, HSD17B10, HSD17B12, HSD17B4, HSDL1, HSDL2, HSP90AA1, HSP90B1, HSPA12A, HSPA2, HSPA4, HSPA4L, HSPA5, HSPA8, HSPA9, HSPB1, HSPD1, HSPH1, HUWE1, HYOU1, IARS1, IARS2, IDH2, IDH3A, IDH3B, IDH3G, IGSF8, ILF2, ILF3, IMMT, IMPA1, INA, IPO5, IPO7, IRGQ, IVD, KARS1, KBTBD11, KCNAB2, KCTD12, KDSR, KHSRP, KIF1A, KIF21A, KIF2A, KIF5C, KLC1, KPNA4, KPNB1, KTN1, L1CAM, LAMC1, LAMP2, LAMP5, LANCL1, LANCL2, LAP3, LDHA, LETM1, LGALS3BP, LGI1, LHPP, LIN7C, LLGL1, LMNA, LMNB2, LONP1, LRP1, LRPPRC, LRRC47, LSAMP, LTA4H, MACF1, MACROH2A1, MAG, MAOA, MAOB, MAP1A, MAP1B, MAP2, MAP2K1, MAP4, MAP6, MAPK1, MAPK3, MAPRE1, MAPRE2, MAPRE3, MAPT, MARCKS, MAT2A, MATR3, MBLAC2, MCCC2, MDH1, MDH2, ME1, ME2, ME3, MFF, MFN2, MGST1, MLEC, MMUT, MPC2, MPI, MPP2, MSN, MT-ND5, MTCH1, MTCH2, MTCL3, MTHFD1, MTX2, MVP, MYH10, MYH9, MYO18A, MYO5A, NACA, NADK2, NAMPT, NANS, NAP1L4, NAPA, NAPB, NAPG, NARS1, NAXD, NAXE, NCAM1, NCAM2, NCAN, NCDN, NCEH1, NCKAP1, NCSTN, NDRG1, NDRG2, NDRG4, NDUFA10, NDUFA11, NDUFA13, NDUFA6, NDUFA7, NDUFA8, NDUFA9, NDUFAF3, NDUFB1, NDUFB4, NDUFB9, NDUFS1, NDUFS2, NDUFS3, NDUFS4, NDUFS5, NDUFS6, NDUFS8, NDUFV1, NDUFV2, NECAB2, NEFH, NEFL, NEFM, NFASC, NFS1, NIF3L1, NIPSNAP1, NIPSNAP2, NIPSNAP3A, NNT, NPEPPS, NQO2, NRBP1, NRCAM, NRXN3, NSF, NSFL1C, NTM, NTPCR, NUCLEOLIN, NUDC, NUDT5, OAT, OGDH, OGDHL, OLA1, OMG, OPA1, OPCML, OPTN, OTUB1, OXCT1, OXR1, P4HB, PA2G4, PACS1, PACSIN1, PACSIN2, PADI2, PAFAH1B1, PAICS, PAK1, PAK3, PALM, PAM, PARP1, PBXIP1, PC, PCBP1, PCBP2, PCCA, PCCB, PCMT1, PCP4, PCYOX1, PDCD6IP, PDE10A, PDE1B, PDE2A, PDHA1, PDHB, PDHX, PDIA3, PDIA4, PDIA6, PDK2, PDXK, PDXP, PDYN, PEA15, PEPD, PFKL, PFKM, PFKP, PGD, PGK1, PGLS, PGM1, PGM2L1, PGRMC1, PGRMC2, PHB1, PHB2, PHGDH, PHYHIP, PHYHIPL, PICALM, PIN1, PIP4K2A, PIP4K2B, PIR, PITHD1, PITRM1, PKM, PLCB1, PLCD1, PLEC, PLEKHB1, PLPP3, PMP2, PNPO, PPA1, PPIA, PPIB, PPME1, PPP1CB, PPP1R1B, PPP1R7, PPP2R1A, PPP2R2A, PPP2R5E, PPP3CA, PRDX1, PRDX4, PRDX5, PRDX6, PREP, PREPL, PRKACB, PRKAR1A, PRKAR2A, PRKAR2B, PRKCB, PRKCG, PRMT1, PRPSAP1, PRPSAP2, PRXL2A, PSAP, PSAT1, PSIP1, PSMA1, PSMA2, PSMB1, PSMB2, PSMB5, PSMC2, PSMC3, PSMC4, PSMC5, PSMC6, PSMD10, PSMD11, PSMD13, PSMD2, PSMD3, PSMD8, PTGES2, PTGR1, PTPN11, PTPRN, PTPRZ1, PYGB, PYGM, QDPR, RAB10, RAB11FIP5, RAB14, RAB18, RAB1A, RAB21, RAB2A, RAB39B, RAB3A, RAB3C, RAB5A, RAB5B, RAB6A, RAB7A, RAN, RANBP1, RANGAP1, RAP1B, RAP1GAP, RAP1GDS1, RAP2A, RARS1, RCN2, RDH11, RDX, REEP5, RGS7, RHOT1, RIDA, RMDN3, RNH1, RPL12, RPL18A, RPL23A, RPL27, RPL31, RPL5, RPL7, RPL7A, RPL9, RPN1, RPN2, RPS11, RPS13, RPS3, RPS3A, RPS4X, RPS5, RPS7, RPS8, RPS9, RPSA, RTCA, RTCB, RTN1, RTN3, RTN4, RTRAF, RUFY3, RUVBL1, S100A1, S100A13, SACM1L, SAMM50, SBDS, SCCPDH, SCFD1, SCG2, SCN2A, SCRN1, SDHA, SDR39U1, SEC14L2, SEC31A, SELENBP1, SEPTIN11, SEPTIN2, SEPTIN3, SEPTIN4, SEPTIN5, SEPTIN6, SEPTIN7, SEPTIN8, SEPTIN9, SERPINA1, SERPINA3, SERPINB6, SFPQ, SFXN1, SFXN3, SGIP1, SGTA, SH3BGRL, SH3GL2, SH3GLB2, SIAE, SIRT2, SKP1, SLC12A2, SLC12A5, SLC1A2, SLC1A4, SLC25A10, SLC25A11, SLC25A12, SLC25A13, SLC25A22, SLC25A3, SLC25A4, SLC25A5, SLC25A6, SLC32A1, SLC3A2, SLC4A4, SLC6A11, SLC6A9, SLC8A2, SLIRP, SNAP25, SNAP91, SNCA, SNCB, SNCG, SND1, SNX12, SNX3, SNX5, SOD2, SORD, SPART, SPR, SPRYD4, SPTAN1, SPTBN1, SPTBN2, SRI, SRM, SRPRB, SRSF1, SSB, SSBP1, STIP1, STMN1, STOML2, STRAP, STX12, STX1A, STX1B, STXBP1, STXBP5, SUCLA2, SUCLG1, SUGT1, SV2A, SYN1, SYN2, SYN3, SYNCRIP, SYNJ1, SYP, SYT1, SYT2, TAGLN3, TALDO1, TARS1, TBCA, TBCB, TBCD, TBXT, TCP1, TF, TFG, TH, TIMM44, TIMM50, TIMM9, TKT, TLN1, TLN2, TMEM65, TMOD2, TMSB4X, TMT1A, TMX4, TNC, TNPO1, TNR, TOM1, TOM1L2, TOMM20, TOMM70, TPD52, TPD52L2, TPI1, TPM1, TPM3, TPPP3, TPRG1L, TPT1, TRAP1, TRIM2, TRIM3, TRUB2, TSN, TST, TTC1, TTR, TTYH1, TUBA4A, TUBA8, TUBB2A, TUBB3, TUBB4B, TUFM, TXN, TXNDC17, TXNDC5, TXNL1, UBA1, UBE2K, UBQLN2, UBXN6, UFM1, UGGT1, UGP2, UQCRB, UQCRC1, UQCRC2, UQCRH, UQCRQ, USO1, USP14, USP5, USP7, USP9X, VAMP1, VAPB, VARS1, VAT1, VAT1L, VCAN, VCL, VCP, VDAC1, VDAC3, VGF, VIM, VPS16, VPS26A, VPS29, VPS35, VPS4B, VSNL1, VWA5A, WARS1, WASF1, WDR1, WDR37, WDR44, WDR47, WDR7, XPNPEP1, XPO1, XRCC5, XRCC6, YARS1, YKT6, YWHAE, YWHAH, YWHAQ, YWHAZ

Column: 702_2022_2530_MOESM1_ESM.xlsx-iBAQ_Output-Gene_names
Caption: Supplementary file1 (XLSX 2791 KB)
Genes (2480): A2M, AAK1, AARS1, AASDHPPT, ABAT, ABCB6, ABCB7, ABCE1, ABCF1, ABCF3, ABHD10, ABHD11, ABHD12, ABHD14B, ABHD16A, ABI1, ABI2, ABLIM1, ABR, ACAA1, ACAA2, ACAD10, ACAD8, ACAD9, ACADM, ACADSB, ACADVL, ACAT1, ACAT2, ACBD3, ACBD7, ACHE, ACLY, ACO1, ACO2, ACOT13, ACOT7, ACOT8, ACOT9, ACOX1, ACP1, ACP2, ACSBG1, ACSF3, ACSL3, ACSL4, ACSL6, ACSS1, ACTBL2, ACTG1, ACTN1, ACTN2, ACTN4, ACTR10, ACTR1A, ACTR1B, ACTR2, ACTR3, ACYP1, ACYP2, ADAM10, ADAM22, ADAM23, ADAMTS20, ADAP1, ADAR, ADCY5, ADD1, ADD2, ADD3, ADGB, ADH5, ADH7, ADIRF, ADISSP, ADK, ADO, ADSS2, AFG3L2, AGAP3, AGK, AGL, AGPAT1, AGPAT3, AGPAT4, AGPAT5, AGRN, AGT, AHCY, AHCYL1, AHCYL2, AHNAK, AHNAK2, AHSA1, AIDA, AIF1L, AIFM1, AIMP1, AIMP2, AIP, AK1, AK2, AK3, AK4, AK5, AKAP12, AKAP19, AKR1A1, AKR1B1, AKR7A2, ALAD, ALCAM, ALDH18A1, ALDH1A1, ALDH1L1, ALDH2, ALDH3A2, ALDH4A1, ALDH5A1, ALDH6A1, ALDH7A1, ALDH9A1, ALDOA, ALDOC, ALKBH7, ALYREF, AMER2, AMPD2, AMPH, ANK1, ANK2, ANK3, ANKFY1, ANKH, ANKMY2, ANKRD63, ANLN, ANP32E, ANXA1, ANXA11, ANXA3, ANXA4, ANXA5, ANXA6, ANXA7, AP1B1, AP1G1, AP1M1, AP1S1, AP2A1, AP2A2, AP2B1, AP2M1, AP2S1, AP3B2, AP3D1, AP3M2, APBA1, APEH, APEX1, APLP1, APMAP, APOA1, APOD, APOE, APOL2, APOO, APOOL, APP, APPL1, APPL2, APRT, AQP4, ARCN1, ARF4, ARF5, ARF6, ARFGAP2, ARFGEF1, ARFGEF2, ARFGEF3, ARG1, ARHGAP1, ARHGDIA, ARHGDIB, ARL1, ARL2, ARL3, ARL6IP4, ARL6IP5, ARL8A, ARL8B, ARMC1, ARMC10, ARMCX2, ARMCX3, ARPC1A, ARPC2, ARPC3, ARPC5, ARPC5L, ARPP19, ARRB1, ARSA, ARSB, ASAH1, ASMTL, ASNS, ASPA, ASPH, ASRGL1, ASS1, ATAD1, ATAD3A, ATAD3B, ATAT1, ATCAY, ATG3, ATG4B, ATIC, ATL1, ATL3, ATOX1, ATP13A1, ATP13A2, ATP1A1, ATP1A2, ATP1A3, ATP1B1, ATP1B2, ATP1B3, ATP2A2, ATP2B1, ATP2B2, ATP2B3, ATP2B4, ATP2C1, ATP5F1A, ATP5F1B, ATP5F1C, ATP5F1D, ATP5ME, ATP5MG, ATP5PB, ATP5PD, ATP5PF, ATP5PO, ATP6AP1, ATP6AP2, ATP6V0A1, ATP6V0C, ATP6V0D1, ATP6V0D2, ATP6V1A, ATP6V1B2, ATP6V1C1, ATP6V1D, ATP6V1E1, ATP6V1F, ATP6V1G1, ATP6V1H, ATP8A1, ATP8A2, ATP9A, ATPAF1, ATPAF2, ATRIP, ATXN10, ATXN2, ATXN2L, AUH, AZGP1, B2M, B3GAT3, B4GAT1, BAG3, BAIAP2, BASP1, BBOX1, BCAN, BCAP31, BCAS1, BCAT1, BCKDHA, BCKDHB, BCL2L13, BCS1L, BDH1, BDH2, BIN1, BKGD, BLMH, BLVRA, BLVRB, BPNT1, BRI3BP, BRK1, BROX, BSCL2, BSG, BSN, BTF3, BTF3L4, BZW1, C19orf25, C1QB, C1QBP, C1QC, C2CD2, C2CD2L, C2orf80, C3, C4A, C6orf136, CA1, CA2, CAB39, CAB39L, CACNA2D1, CACNA2D2, CACNA2D3, CACYBP, CADM1, CADM2, CADM3, CADM4, CADPS, CADPS2, CALB1, CALB2, CALD1, CALML5, CALR, CALU, CAMK1, CAMK1D, CAMK2A, CAMK2B, CAMK2D, CAMK2G, CAMK4, CAMKV, CAMLG, CAND1, CANX, CAP1, CAP2, CAPG, CAPN1, CAPN2, CAPNS1, CAPRIN1, CAPRIN2, CAPS, CAPZA1, CAPZA2, CAPZB, CARHSP1, CARMIL2, CARNS1, CARS1, CASK, CASKIN1, CASP14, CAST, CAT, CAVIN1, CBLN1, CBR1, CBR3, CBR4, CBS, CC2D1A, CCAR2, CCDC124, CCDC136, CCDC22, CCDC47, CCDC6, CCDC88C, CCS, CCT2, CCT3, CCT4, CCT5, CCT6A, CCT6B, CCT7, CCT8, CD200, CD44, CD47, CD59, CD63, CD81, CD82, CD9, CDC37, CDC42, CDC42BPB, CDC42BPG, CDC42EP1, CDC42EP4, CDC50A, CDH13, CDH2, CDK5, CDS2, CDV3, CELF2, CELF4, CEND1, CEP170B, CEPT1, CETN2, CFL1, CFL2, CHCHD3, CHCHD4, CHCHD6, CHGA, CHGB, CHI3L1, CHID1, CHL1, CHMP2A, CHMP4B, CHMP5, CHMP6, CHORDC1, CHP1, CIRBP, CISD1, CISD2, CKAP4, CKAP5, CKB, CKMT2, CLASP2, CLCN6, CLCN7, CLIC1, CLIC4, CLIP1, CLIP2, CLNS1A, CLPB, CLPTM1, CLPTM1L, CLSTN3, CLTA, CLTB, CLTC, CLTCL1, CLU, CLUH, CLVS2, CLYBL, CMAS, CMBL, CMPK1, CMTM5, CNDP2, CNN3, CNP, CNPY2, CNPY3, CNRIP1, CNTN1, CNTN2, CNTNAP1, CNTNAP2, COA6, COASY, COCH, COL18A1, COL1A1, COL1A2, COL4A2, COMMD10, COMMD4, COMMD7, COMT, COPA, COPB1, COPB2, COPE, COPG1, COPG2, COPS2, COPS3, COPS4, COPS5, COPS6, COPS7A, COPS8, COPZ1, COQ8A, COQ9, CORO1A, CORO1B, CORO1C, CORO2A, CORO2B, COTL1, COX4I1, COX5A, COX5B, COX6A1, COX6B1, COX6C, COX7A2L, COX7C, COX8A, CP, CPE, CPLX1, CPLX2, CPNE1, CPNE5, CPNE6, CPPED1, CPQ, CPT1A, CPT2, CRABP1, CRAT, CREG1, CRELD1, CRIP2, CRK, CRKL, CRMP1, CRYL1, CRYM, CRYZ, CS, CSDE1, CSE1L, CSRP1, CST3, CSTA, CSTB, CTBP1, CTNNA1, CTNNA2, CTNNB1, CTNND2, CTSA, CTSB, CTSD, CTSF, CTSL, CTSZ, CTTN, CUL1, CUL2, CUL3, CUL4B, CUL5, CUTA, CYB5A, CYB5B, CYB5R1, CYB5R3, CYBRD1, CYC1, CYCS, CYFIP1, CYFIP2, CYP2J2, CYP2S1, CYP51A1, CYRIA, CYRIB, CZIB, DAAM2, DAD1, DAG1, DAP3, DARS1, DAZAP1, DBI, DBN1, DBNL, DBT, DCAKD, DCD, DCLK1, DCLK2, DCPH1, DCTN2, DCTN3, DCTN4, DCTN6, DCXR, DDAH1, DDAH2, DDB1, DDC, DDOST, DDRGK1, DDX1, DDX17, DDX3X, DDX3Y, DDX42, DDX5, DDX6, DECR1, DENR, DFFA, DGLUCY, DHRS7, DHX15, DHX30, DHX36, DHX8, DHX9, DIABLO, DIP2B, DIRAS1, DIRAS2, DKK3, DLAT, DLD, DLG1, DLG2, DLG4, DLST, DMAC2L, DMTN, DMWD, DMXL2, DNAH3, DNAJA1, DNAJA2, DNAJA3, DNAJA4, DNAJB1, DNAJB11, DNAJB14, DNAJB2, DNAJB4, DNAJB6, DNAJC10, DNAJC11, DNAJC19, DNAJC3, DNAJC5, DNAJC6, DNAJC8, DNASE2, DNER, DNM1, DNM1L, DNM2, DNM3, DNPEP, DNPH1, DPM1, DPM3, DPP10, DPP3, DPP6, DPP7, DPYSL2, DPYSL3, DPYSL4, DPYSL5, DRG1, DSC1, DSG1, DSP, DST, DSTN, DTD1, DTNA, DUSP3, DUT, DYNC1H1, DYNC1I1, DYNC1I2, DYNC1LI1, DYNC1LI2, DYNLL1, DYNLL2, DYNLRB1, DYNLT3, DYSF, ECH1, ECHDC1, ECHS1, ECI2, ECSIT, EDF1, EEA1, EEF1A2, EEF1B2, EEF1D, EEF1G, EEF2, EFHD2, EFR3B, EFTUD2, EHD1, EHD3, EIF2A, EIF2AK2, EIF2B4, EIF2B5, EIF2S1, EIF2S2, EIF3A, EIF3B, EIF3D, EIF3E, EIF3F, EIF3G, EIF3H, EIF3I, EIF3J, EIF3K, EIF3L, EIF4A1, EIF4A2, EIF4B, EIF4E, EIF4G1, EIF4G2, EIF4G3, EIF4H, EIF5, EIF6, ELAPOR2, ELAVL2, ELAVL3, ELAVL4, ELMO1, ELOB, ELOC, EMC1, EMC2, EMC3, EMC7, EMC8, EMD, EML2, ENDOD1, ENO1, ENO2, ENOPH1, ENPP6, EPB41L1, EPB41L2, EPB41L3, EPDR1, EPHB6, EPHX1, EPHX2, EPM2AIP1, EPN1, EPN2, EPN3, EPRS1, EPS15, EPS15L1, ERGIC1, ERLEC1, ERLIN2, ERMN, ERMP1, ERO1A, ERP29, ERP44, ESD, ESYT1, ESYT2, ETF1, ETFA, ETFB, ETFDH, ETHE1, EVL, EXOC1, EXOC2, EXOC3, EXOC4, EXOC6B, EXOG, EZR, F13A1, F3, FABP3, FABP5, FABP7, FAF2, FAH, FAHD1, FAIM2, FAM120A, FAM162A, FAM169A, FAM184B, FAM234B, FAM241B, FARP1, FARSA, FARSB, FASN, FASTKD2, FASTKD4, FBLL1, FBXO2, FDPS, FDXR, FECH, FERMT2, FGA, FGB, FGG, FH, FHL1, FIS1, FKBP15, FKBP1B, FKBP2, FKBP3, FKBP4, FKBP8, FLII, FLNA, FLNB, FLNC, FLOT1, FLOT2, FMNL2, FMR1, FN3K, FN3KRP, FNBP1, FSCN1, FSD1, FSD1L, FTH1, FTL, FUBP1, FUCA1, FUNDC2, FUS, FXR1, FXR2, FXYD1, FXYD6, FYN, G3BP1, G3BP2, G6PC3, G6PD, GAA, GABARAPL2, GABBR1, GAD1, GAD2, GALNS, GALNT2, GANAB, GAP43, GAPDH, GART, GATD1, GATD3, GBA1, GBA2, GBE1, GBF1, GCAT, GCDH, GCLC, GCSH, GDA, GDAP1, GDAP1L1, GDI1, GDI2, GDPD1, GET3, GET4, GFAP, GFM1, GFPT1, GGCT, GGH, GIT1, GJA1, GLA, GLB1, GLG1, GLIPR2, GLO1, GLOD4, GLRX, GLRX3, GLRX5, GLS, GLTP, GLUL, GM2A, GMFB, GMPR, GMPR2, GNA11, GNA13, GNAI1, GNAI2, GNAI3, GNAL, GNAO1, GNAQ, GNAS, GNAZ, GNB1, GNB2, GNB4, GNB5, GNG12, GNG2, GNG3, GNG4, GNG7, GNL1, GNPDA1, GNPDA2, GNPTG, GNS, GOLGA2, GOLGA4, GOLGA7, GOLGB1, GOLPH3L, GORASP2, GOT1, GOT2, GPD1, GPD1L, GPD2, GPHN, GPI, GPM6A, GPM6B, GPR107, GPR158, GPRC5B, GPS1, GPX1, GPX4, GRB2, GRHPR, GRIPAP1, GRM3, GRPEL1, GSDME, GSK3A, GSK3B, GSPT1, GSR, GSS, GSTK1, GSTM1, GSTM2, GSTM3, GSTO1, GSTP1, GSTT1, GUCY1B1, GUK1, GYG1, H1-0, H1-10, H4C1, HABP4, HACD3, HACL2, HADH, HADHA, HADHB, HAGH, HAPLN1, HAPLN2, HAPLN4, HARS1, HARS2, HBA1, HBD, HBS1L, HDGF, HDGFL3, HDHD2, HDHD3, HDLBP, HEBP1, HEBP2, HEPACAM, HEXA, HEXB, HGS, HIBADH, HIBCH, HINT1, HINT2, HINT3, HK1, HLA-B, HMGB1, HMGCS1, HMOX2, HNMT, HNRNPA0, HNRNPA2B1, HNRNPA3, HNRNPAB, HNRNPD, HNRNPH1, HNRNPH2, HNRNPH3, HNRNPK, HNRNPL, HNRNPM, HNRNPR, HNRNPU, HNRNPUL1, HOOK3, HP1BP3, HPCA, HPCAL1, HPCAL4, HPRT1, HPX, HRAS, HRG, HSD17B10, HSD17B12, HSD17B4, HSD17B8, HSDL1, HSDL2, HSP90AA1, HSP90B1, HSPA12A, HSPA12B, HSPA13, HSPA2, HSPA4, HSPA4L, HSPA5, HSPA8, HSPA9, HSPB1, HSPB6, HSPB8, HSPBP1, HSPD1, HSPG2, HSPH1, HTRA1, HUWE1, HYOU1, IARS1, IARS2, IDH1, IDH2, IDH3A, IDH3B, IDH3G, IDI1, IDS, IGSF1, IGSF8, ILF2, ILF3, IMMT, IMPA1, INA, INF2, INPP1, INPP4A, INPP5A, IPO5, IPO7, IQGAP1, IQSEC1, IRGQ, ISCA1, ISOC1, ISOC2, ITFG1, ITGAV, ITGB1, ITM2B, IVD, JAM2, JAM3, JPT1, JUP, KANK4, KARS1, KATNAL2, KBTBD11, KCNAB2, KCND3, KCNJ6, KCTD12, KDELR1, KDM6B, KDSR, KGD4, KHDRBS1, KHSRP, KIAA0513, KIF13B, KIF1A, KIF21A, KIF2A, KIF3A, KIF5A, KIF5B, KIF5C, KIFAP3, KLC1, KLK13, KMT2A, KPNA3, KPNA4, KPNB1, KRAS, KTN1, KYAT1, KYAT3, L1CAM, LAMB2, LAMC1, LAMP1, LAMP2, LAMP5, LAMTOR1, LAMTOR2, LAMTOR3, LAMTOR4, LAMTOR5, LANCL1, LANCL2, LAP3, LARP1, LARP4, LARS1, LASP1, LDHA, LDHB, LDHD, LETM1, LGALS1, LGALS3, LGALS3BP, LGALSL, LGI1, LGI3, LHPP, LIN7C, LIPA, LLGL1, LMAN1, LMAN2, LMBRD1, LMNA, LMNB2, LNPEP, LONP1, LPCAT4, LPGAT1, LRGUK, LRP1, LRPAP1, LRPPRC, LRRC47, LRRC59, LRRC8A, LSAMP, LSM12, LSM2, LSS, LTA4H, LUC7L2, LY6H, LYNX1, LYPLA1, LYPLAL1, LYRM4, LYZ, LZTFL1, M6PR, MACF1, MACROD1, MACROH2A1, MADD, MAG, MANF, MAOA, MAOB, MAP1A, MAP1B, MAP1LC3A, MAP1S, MAP2, MAP2K1, MAP2K2, MAP2K4, MAP4, MAP6, MAP6D1, MAP7D2, MAPK1, MAPK15, MAPK3, MAPK8IP3, MAPRE1, MAPRE2, MAPRE3, MAPT, MARCKS, MARCKSL1, MAT2A, MAT2B, MATR3, MBLAC2, MBOAT7, MBP, MCAM, MCCC1, MCCC2, MCEE, MCTS1, MCU, MDH1, MDH2, ME1, ME2, ME3, MEAK7, MECP2, MECR, MEST, METAP2, METTL6, MFF, MFN2, MGLL, MGST1, MIA3, MIEN1, MIGA1, MIMS1, MIMS2, MKKS, MLC1, MLEC, MMAB, MMGT1, MMUT, MOAP1, MOBP, MOCS2, MOG, MPC2, MPI, MPP2, MPST, MPZ, MRAS, MRPL1, MRPL12, MRPL13, MRPL21, MRPL22, MRPL23, MRPL28, MRPL37, MRPL38, MRPL39, MRPL4, MRPL44, MRPL49, MRPL9, MRPS10, MRPS11, MRPS23, MRPS25, MRPS27, MRPS34, MS4A10, MSI2, MSN, MT-ATP8, MT-CO1, MT-CO2, MT-CO3, MT-ND1, MT-ND4, MT-ND5, MTAP, MTCH1, MTCH2, MTCL3, MTDH, MTERF4, MTHFD1, MTOR, MTPN, MTSS2, MTX1, MTX2, MTX3, MVD, MVP, MX1, MXRA7, MYADM, MYEF2, MYH10, MYH14, MYH9, MYL6, MYLK, MYO18A, MYO1D, MYO5A, MYOM3, NAA10, NAA15, NAAA, NACA, NACAD, NADK2, NAE1, NAGA, NAGK, NAMPT, NANS, NAP1L1, NAP1L4, NAP1L5, NAPA, NAPB, NAPG, NARS1, NAXD, NAXE, NBAS, NBEA, NCAM1, NCAM2, NCAN, NCDN, NCEH1, NCKAP1, NCLN, NCOA7, NCS1, NCSTN, NDRG1, NDRG2, NDRG3, NDRG4, NDUFA10, NDUFA11, NDUFA12, NDUFA13, NDUFA2, NDUFA3, NDUFA5, NDUFA6, NDUFA7, NDUFA8, NDUFA9, NDUFAB1, NDUFAF3, NDUFAF4, NDUFAF6, NDUFAF7, NDUFB1, NDUFB10, NDUFB11, NDUFB3, NDUFB4, NDUFB5, NDUFB7, NDUFB8, NDUFB9, NDUFS1, NDUFS2, NDUFS3, NDUFS4, NDUFS5, NDUFS6, NDUFS7, NDUFS8, NDUFV1, NDUFV2, NDUFV3, NEBL, NECAB2, NECAP1, NEFH, NEFL, NEFM, NEGR1, NEMF, NENF, NFASC, NFS1, NFU1, NGRN, NHERF1, NHERF2, NHLRC3, NID2, NIF3L1, NIN, NINJ2, NIPA1, NIPSNAP1, NIPSNAP2, NIPSNAP3A, NIPSNAP3B, NIT1, NIT2, NME1, NME3, NMT1, NNT, NONO, NOP56, NOP58, NOVA1, NOVA2, NPC1, NPC2, NPEPPS, NPLOC4, NPM1, NQO1, NQO2, NRBP1, NRCAM, NRGN, NRXN3, NSF, NSFL1C, NT5C2, NT5DC1, NTM, NTPCR, NTRK2, NUBPL, NUCB1, NUCKS1, NUCLEOLIN, NUDC, NUDCD2, NUDCD3, NUDT21, NUDT3, NUDT5, NUFIP2, NUTF2, OAT, OBSCN, OCIAD1, OCIAD2, OCRL, OGA, OGDH, OGDHL, OGT, OLA1, OMG, OPA1, OPALIN, OPCML, OPTN, ORM1, OSBP, OSBPL1A, OSBPL8, OSTC, OSTF1, OTUB1, OTUD6B, OXCT1, OXR1, OXSR1, P4HB, PA2G4, PABPC4, PABPN1, PACS1, PACSIN1, PACSIN2, PADI2, PAFAH1B1, PAFAH1B2, PAFAH1B3, PAICS, PAIP1, PAK1, PAK2, PAK3, PALM, PALM2AKAP2, PAM, PANK4, PARK7, PARP1, PBXIP1, PC, PCBD1, PCBP1, PCBP2, PCCA, PCCB, PCDH1, PCK2, PCLO, PCMT1, PCNT, PCP4, PCSK1N, PCYOX1, PCYOX1L, PCYT2, PDAP1, PDCD5, PDCD6, PDCD6IP, PDE10A, PDE12, PDE1B, PDE2A, PDHA1, PDHB, PDHX, PDIA3, PDIA4, PDIA6, PDK2, PDK3, PDXDC1, PDXK, PDXP, PDYN, PEA15, PEBP1, PEF1, PEG10, PENK, PEPD, PEX11B, PEX5L, PFDN1, PFDN2, PFDN4, PFDN5, PFDN6, PFKL, PFKM, PFKP, PFN1, PFN2, PGAM1, PGAM2, PGAP1, PGD, PGK1, PGLS, PGM1, PGM2L1, PGM3, PGP, PGRMC1, PGRMC2, PHACTR1, PHB1, PHB2, PHGDH, PHKA1, PHKG1, PHPT1, PHYHD1, PHYHIP, PHYHIPL, PI4K2A, PI4KA, PICALM, PICK1, PIGT, PIN1, PIP, PIP4K2A, PIP4K2B, PIP4P1, PIP4P2, PIPOX, PIR, PITHD1, PITPNA, PITPNB, PITRM1, PJA2, PKIA, PKM, PLAA, PLBD2, PLCB1, PLCB4, PLCD1, PLCD3, PLCL1, PLCXD3, PLD3, PLEC, PLEKHA6, PLEKHB1, PLIN3, PLP1, PLPBP, PLPP1, PLPP3, PLS3, PLSCR4, PLXNA4, PLXNB1, PMP2, PMPCB, PMVK, PNKD, PNMA1, PNMA2, PNMA8A, PNMA8B, PNP, PNPLA6, PNPO, POLDIP2, POMGNT2, PON2, POR, PPA1, PPA2, PPFIA2, PPFIA3, PPIA, PPIB, PPIF, PPIL3, PPM1A, PPM1E, PPM1H, PPM1L, PPME1, PPP1CA, PPP1CB, PPP1CC, PPP1R14A, PPP1R1A, PPP1R1B, PPP1R21, PPP1R7, PPP2R1A, PPP2R2A, PPP2R5B, PPP2R5D, PPP2R5E, PPP3CA, PPP3CB, PPP3R1, PPP5C, PPT1, PPTC7, PRAF2, PRCP, PRDX1, PRDX2, PRDX3, PRDX4, PRDX5, PRDX6, PREB, PREP, PREPL, PRKACB, PRKACG, PRKAR1A, PRKAR1B, PRKAR2A, PRKAR2B, PRKCA, PRKCB, PRKCG, PRKCSH, PRKDC, PRKRA, PRMT1, PRMT5, PRNP, PRODH, PRPF19, PRPF8, PRPH, PRPSAP1, PRPSAP2, PRR36, PRUNE2, PRXL2A, PRXL2B, PSAP, PSAT1, PSD3, PSIP1, PSMA1, PSMA2, PSMA3, PSMA4, PSMA5, PSMA6, PSMB1, PSMB2, PSMB3, PSMB4, PSMB5, PSMB9, PSMC1, PSMC2, PSMC3, PSMC4, PSMC5, PSMC6, PSMD1, PSMD10, PSMD11, PSMD12, PSMD13, PSMD2, PSMD3, PSMD4, PSMD7, PSMD8, PSMD9, PSME1, PSPC1, PTBP1, PTBP2, PTCD3, PTGDS, PTGES2, PTGES3, PTGR1, PTGR2, PTGR3, PTPN11, PTPN23, PTPN5, PTPRD, PTPRF, PTPRN, PTPRN2, PTPRZ1, PTRH2, PTRHD1, PTX3, PUF60, PURA, PURG, PVALB, PYCR2, PYGB, PYGM, QDPR, QKI, QPRT, RAB10, RAB11FIP5, RAB12, RAB14, RAB18, RAB1A, RAB1B, RAB21, RAB23, RAB2A, RAB2B, RAB35, RAB39B, RAB3A, RAB3B, RAB3C, RAB3D, RAB3GAP2, RAB4A, RAB4B, RAB5A, RAB5B, RAB5C, RAB6A, RAB6B, RAB6C, RAB7A, RAB8A, RAB9B, RABEP1, RABGGTA, RABL6, RAC3, RACK1, RAD23A, RAD23B, RALGAPB, RALY, RAN, RANBP1, RANBP6, RANGAP1, RAP1A, RAP1B, RAP1GAP, RAP1GAP2, RAP1GDS1, RAP2A, RAP2B, RAP2C, RAPGEF2, RARS1, RBM14, RBM39, RBP1, RCAN2, RCN1, RCN2, RDH11, RDH14, RDX, REEP1, REEP2, REEP5, RELCH, RETREG2, REXO2, RGS14, RGS6, RGS7, RHEB, RHOB, RHOG, RHOT1, RIDA, RMDN3, RMND1, RNASET2, RNF13, RNF170, RNH1, RNMT, RNPS1, RO60, ROCK2, ROGDI, RPH3A, RPL10, RPL10A, RPL11, RPL12, RPL13, RPL15, RPL18, RPL18A, RPL19, RPL21, RPL22, RPL23, RPL23A, RPL24, RPL27, RPL27A, RPL28, RPL3, RPL30, RPL31, RPL32, RPL35, RPL35A, RPL36, RPL37A, RPL38, RPL4, RPL5, RPL6, RPL7, RPL7A, RPL8, RPL9, RPLP2, RPN1, RPN2, RPS10-NUDT3, RPS11, RPS12, RPS13, RPS14, RPS15A, RPS16, RPS17, RPS18, RPS19, RPS2, RPS21, RPS23, RPS24, RPS25, RPS27, RPS27L, RPS28, RPS29, RPS3, RPS3A, RPS4X, RPS5, RPS6, RPS7, RPS8, RPS9, RPSA, RRBP1, RTCA, RTCB, RTN1, RTN3, RTN4, RTRAF, RTTN, RUFY3, RUNDC3A, RUVBL1, RUVBL2, RYR2, S100A1, S100A13, S100A16, S100A8, S100A9, S100B, S1PR1, SAA1, SACM1L, SAMM50, SAR1A, SARAF, SARS2, SBDS, SBF1, SCAMP1, SCAMP3, SCAMP5, SCARB2, SCCPDH, SCFD1, SCG2, SCG3, SCG5, SCN1B, SCN2A, SCN3B, SCP2, SCPEP1, SCRN1, SCRN2, SCYL1, SDCBP, SDHA, SDHB, SDHD, SDR39U1, SDSL, SEC13, SEC14L2, SEC22B, SEC23A, SEC23IP, SEC24A, SEC24B, SEC24C, SEC31A, SEC61A2, SEC61B, SEL1L, SELENBP1, SELENOF, SEPTIN10, SEPTIN11, SEPTIN2, SEPTIN3, SEPTIN4, SEPTIN5, SEPTIN6, SEPTIN7, SEPTIN8, SEPTIN9, SERINC1, SERPINA1, SERPINA3, SERPINB1, SERPINB12, SERPINB6, SERPINE2, SERPINI1, SEZ6L, SEZ6L2, SF3B1, SF3B3, SF3B4, SFN, SFPQ, SFT2D1, SFXN1, SFXN3, SFXN4, SFXN5, SGIP1, SGSH, SGSM1, SGTA, SGTB, SH3BGRL, SH3BGRL2, SH3BGRL3, SH3GL2, SH3GL3, SH3GLB1, SH3GLB2, SHFL, SHMT2, SHOC2, SHTN1, SIAE, SIRT2, SIRT3, SIRT5, SKIC3, SKIC8, SKP1, SLC12A2, SLC12A5, SLC14A1, SLC16A1, SLC1A2, SLC1A3, SLC1A4, SLC20A2, SLC24A2, SLC25A1, SLC25A10, SLC25A11, SLC25A12, SLC25A13, SLC25A14, SLC25A22, SLC25A25, SLC25A3, SLC25A4, SLC25A40, SLC25A46, SLC25A5, SLC25A6, SLC27A4, SLC2A1, SLC2A13, SLC2A6, SLC32A1, SLC3A2, SLC41A3, SLC44A1, SLC44A2, SLC4A1, SLC4A4, SLC6A1, SLC6A11, SLC6A17, SLC6A3, SLC6A9, SLC7A5, SLC8A1, SLC8A2, SLC9A1, SLC9A6, SLIRP, SLK, SMAP1, SMIM20, SMPD3, SMS, SNAP25, SNAP91, SNCA, SNCB, SNCG, SND1, SNPH, SNRNP200, SNRNP70, SNRPA1, SNRPD1, SNRPD2, SNRPD3, SNRPE, SNTA1, SNTB1, SNU13, SNX1, SNX12, SNX17, SNX2, SNX27, SNX3, SNX5, SNX6, SOD2, SORBS1, SORD, SORL1, SORT1, SPAG9, SPARC, SPARCL1, SPART, SPATA20, SPATS2L, SPG7, SPHK2, SPP1, SPR, SPRYD4, SPTAN1, SPTB, SPTBN1, SPTBN2, SPTBN4, SPTLC1, SQSTM1, SRCIN1, SRI, SRM, SRP14, SRP54, SRP68, SRP72, SRPK2, SRPRA, SRPRB, SRSF1, SRSF7, SSB, SSBP1, SSR1, SSR3, SSR4, STAM, STARD3NL, STAT1, STAT3, STAU1, STAU2, STIM1, STIP1, STK39, STMN1, STOM, STOML2, STRAP, STRN, STT3A, STT3B, STUB1, STUM, STX12, STX1A, STX1B, STX4, STX7, STX8, STXBP1, STXBP3, STXBP5, STXBP5L, STXBP6, SUB1, SUCLA2, SUCLG1, SUCLG2, SUGP2, SUGT1, SULT4A1, SURF6, SV2A, SV2B, SV2C, SVIP, SYBU, SYN1, SYN2, SYN3, SYNCRIP, SYNGR1, SYNGR3, SYNJ1, SYNM, SYNPR, SYP, SYPL1, SYT1, SYT2, SYT5, SYT7, TAC1, TACO1, TAF15, TAGLN, TAGLN2, TAGLN3, TALDO1, TARS1, TARS3, TAX1BP3, TBC1D17, TBC1D22B, TBC1D24, TBCA, TBCB, TBCD, TBXT, TCAF1, TCF25, TCP1, TECR, TERF2IP, TESC, TF, TFAM, TFG, TGM2, TH, THNSL1, TIMM10, TIMM44, TIMM50, TIMM8A, TIMM9, TIMP3, TINAGL1, TIPRL, TJP1, TJP2, TKT, TLN1, TLN2, TM9SF2, TM9SF3, TM9SF4, TMCC3, TMCO1, TMED10, TMED4, TMED9, TMEM109, TMEM11, TMEM126A, TMEM14C, TMEM205, TMEM230, TMEM33, TMEM43, TMEM65, TMLHE, TMOD2, TMPO, TMSB4X, TMT1A, TMX2, TMX3, TMX4, TNC, TNPO1, TNPO2, TNR, TOLLIP, TOM1, TOM1L2, TOMM20, TOMM22, TOMM34, TOMM40, TOMM6, TOMM70, TOR1AIP1, TP53BP1, TPBG, TPD52, TPD52L1, TPD52L2, TPGS1, TPH2, TPI1, TPM1, TPM3, TPP1, TPP2, TPPP, TPPP3, TPR, TPRG1L, TPT1, TRA2A, TRA2B, TRAP1, TRAPPC4, TRIB1, TRIM2, TRIM23, TRIM28, TRIM3, TRIM4, TRUB2, TSC2, TSC22D1, TSFM, TSLIG3A, TSLIG3B, TSN, TST, TTC1, TTLL12, TTR, TTYH1, TUBA4A, TUBA8, TUBAL3, TUBB2A, TUBB3, TUBB4A, TUBB4B, TUBB6, TUFM, TUSC3, TWF1, TWF2, TXN, TXN2, TXNDC17, TXNDC5, TXNL1, TXNRD1, TYRO3, U2AF2, UBA1, UBA2, UBA3, UBAP2L, UBE2K, UBE2L3, UBE2M, UBE2O, UBE2V2, UBL4A, UBQLN2, UBR4, UBXN1, UBXN4, UBXN6, UCHL1, UFL1, UFM1, UFSP2, UGGT1, UGP2, UPF1, UQCC2, UQCRB, UQCRC1, UQCRC2, UQCRH, UQCRQ, UROS, USO1, USP10, USP11, USP14, USP47, USP5, USP7, USP9X, UTRN, UTS2, VAC14, VAMP1, VAMP3, VAMP4, VAMP7, VAPB, VARS1, VAT1, VAT1L, VBP1, VCAN, VCL, VCP, VDAC1, VDAC2, VDAC3, VGF, VIM, VMA21, VPS13C, VPS16, VPS18, VPS26A, VPS26B, VPS26C, VPS29, VPS35, VPS45, VPS4A, VPS4B, VPS51, VPS52, VSNL1, VTI1B, VWA5A, WARS1, WASF1, WASF3, WASHC5, WASL, WBP2, WDR1, WDR13, WDR37, WDR44, WDR47, WDR48, WDR7, WDR87, WFS1, XPNPEP1, XPO1, XPO7, XRCC5, XRCC6, YARS1, YIF1B, YIPF6, YKT6, YTHDF2, YWHAB, YWHAE, YWHAG, YWHAH, YWHAQ, YWHAZ, ZBBX, ZC3H15, ZNF326, ZNF668, ZSCAN18, ZYX
